Source: Rummagene, which extracts columns of genes from supplementary tables. Genes are given as human symbols even where the study used another organism, and not in the table's order.

Genes (46): ADGRA3, AGK, BRCA2, CFAP410, COLEC11, CPAP, CRIPT, CSPP1, CYP51A1, DDX59, DNA2, DNASE1L3, DOCK6, EMC1, EOGT, ERLIN2, EVC2, EXOC4, FARS2, FBXL4, G6PC3, IFT27, KIAA1549, KLHL41, LRBA, LRPAP1, MEOX1, METTL23, MFF, MMP2, MPDZ, MRI1, NECAP1, OPLAH, PHC1, PHGDH, PITX3, POC1A, RAB33B, SCLT1, SIX6, TBC1D32, TCTN2, TMEM231, XRCC2, XRCC4
Column: mgg30002-0369.nxml--Condition
Caption: Many disorders have been first described/mapped in Saudi patients (Table **1**)  Clinical conditions first described in Saudi Arabia?ACBD5ADAMTS17ADAMTS18ADAT3AGKARNT2BRCA2C12orf57C21orf2C2orf37CACNA1GCENPJCOG6COLEC11CRIPTCSPP1CTSDCTSHCYP51A1DDX59DNA2DNASE1L3DOCK6DTHD1ELOVL4EMC1EOGTERCC5ERLIN2EVC2FARS2FBXL4FKBP10G6PC3GPR125IFT27IGFBP7KCNJ11KIAA1549KLHL41LARP7LRBALRPAP1MEOX1METTL23MFFMMP2MPDZMRI1MYSM1NECAP1ODZ3OPLAHPHC1PHGDHPITX3POC1ARAB33BSBF1SCLT1SEC8SIX6TBC1D32TBCETCTN2TMEM231TMEM38BWNT1XRCC2XRCC4

Genes (69): ACBD5, ADAMTS17, ADAMTS18, ADAT3, ADGRA3, AGK, ARNT2, BRCA2, C12orf57, CACNA1G, CFAP410, COG6, COLEC11, CPAP, CRIPT, CSPP1, CTSD, CTSH, CYP51A1, DCAF17, DDX59, DNA2, DNASE1L3, DOCK6, DTHD1, ELOVL4, EMC1, EOGT, ERCC5, ERLIN2, EVC2, EXOC4, FARS2, FBXL4, FKBP10, G6PC3, IFT27, IGFBP7, KCNJ11, KIAA1549, KLHL41, LARP7, LRBA, LRPAP1, MEOX1, METTL23, MFF, MMP2, MPDZ, MRI1, MYSM1, NECAP1, OPLAH, PHC1, PHGDH, PITX3, POC1A, RAB33B, SBF1, SCLT1, SIX6, TBC1D32, TBCE, TCTN2, TMEM231, TMEM38B, WNT1, XRCC2, XRCC4
Column: mgg30002-0369.nxml--Gene

Paper: PMC4190871
